Paper: PMC10645292
Source: Rummagene, which extracts columns of genes from supplementary tables. Genes are given as human symbols even where the study used another organism, and not in the table's order.

Column: tjg-34-10-1025.nxml--Genes
Caption: by using the Elastic Net technique from the dataset consisting of 70 523 ESTs. **Table 5**  Comparison of Genetic Alterations in FAP Cases (with Normal Tissue) and FAP Control (with Adenomatous Tissue) Groups Based on Tissue AnalysisDuodenal Tissue with Normal (FAP Cases)Mean ± SDCEACAM6ANXA10SLC12A2OLFM4SNORD78LYZXISTSNORD58ASNORA22REG4ADH1CSPINK1SNORD123SNORD60CPS1CEACAM5
Genes (10): CPS1 ADH1C SPINK1 OLFM4 CEACAM5 LYZ SLC12A2 REG4 CEACAM6 ANXA10
